Paper: PMC5660761
Source: Rummagene, which extracts columns of genes from supplementary tables. Genes are given as human symbols even where the study used another organism, and not in the table's order.

Column: CMMM2017-9426280.nxml--Genes
Caption: obtained from the iPAS approach and DAVID software. These common pathways were shown in **Table 2**  List of the common pathways between the two methodsHSPB1ITGB7ZFYVE16NUPR1, ITGB7, CEBPENXT2, ACIN1ABOSH3GLB2, ZFYVE16UAP1L1PTGES2F7NXT2SCTACIN1
Genes (35): ABO ACIN1 ASNSD1 CBR4 DEF6 DSPP DYNLT3 F7 GMFB GNL1 HAMP HSPB1 ITGB7 ITM2C KCNF1 KCNG2 MAP1S MORN1 NEK4 NUPR1 NXT2 PTGES2 RESF1 RNASE4 RPRD1A SCT SH3GLB2 TLE5 TSC22D1 TTC33 TUT1 UAP1L1 YIPF5 ZFP36L2 ZFYVE16

Column: CMMM2017-9426280.nxml--DEGs
Genes (10): ABO ACIN1 F7 HSPB1 ITGB7 NXT2 PTGES2 SCT UAP1L1 ZFYVE16
